Source: Rummagene, which extracts columns of genes from supplementary tables. Genes are given as human symbols even where the study used another organism, and not in the table's order.

Genes (141): ACSL3, AHI1, ANOS1, APBB1IP, APEX1, ATAD5, ATG7, ATP1B3, ATP23, ATP2A2, ATP5F1A, ATP7A, BRCC3, BTBD7, C6orf136, CAPZB, CARMIL1, CC2D1A, CCDC6, COL24A1, CRIM1, CTNNA2, CTPS1, DAD1, DEK, DHX8, DICER1, DPP8, EBF1, EIF2AK4, ELMO1, ENOX2, ERGIC2, EXOC4, EYA3, EZH1, FBXL20, FBXO43, FMN2, FXN, GCN1, GNB1, HAUS1, HBG1, HDAC5, HECTD1, HOMER3, INTS9, IQCE, KIAA0319L, KIAA0586, KIF24, KSR1, MAGEA3, MINAR1, MMADHC, MTSS1, MYO9B, NAP1L4, NDEL1, NEK2, OSBPL10, PCED1B, PCID2, PDE8A, PDHX, PDZD8, PHF3, PHKB, PHLPP2, PIK3C2B, PIK3CB, PLCB4, PPP6R3, PRRG1, PSPC1, QSER1, RAB3IP, RALB, RARB, RBBP8, RBL1, RCL1, RERE, RNF13, RNF217, RPL14, RPL18A, RPL7A, RPS11, RPS12, RPS6KB1, RPTOR, SATB2, SEC24A, SEC61A1, SEC63, SEPHS1, SETDB1, SKP1, SLAIN1, SLC35D4, SLC71A2, SMARCA5, SMN1, SNRPN, SPECC1, SPICE1, STAMBP, STAT2, STK3, STXBP5, SUMO3, SUSD1, SUSD6, SYN3, SYNCRIP, TAB2, TFRC, TGOLN2, THSD4, TMEM63A, TPT1, TRIQK, TRNAU1AP, TUBA1C, TYW1B, UBAC1, UBE2O, UNC119B, UVRAG, VAV2, VPS13D, VPS53, WAPL, YIPF1, ZNF124, ZNF141, ZNF483, ZNF524, ZNF639
Column: 12943_2024_2192_MOESM4_ESM.xlsx-Sheet1-GeneSymbol

Genes (97): ABHD17B, AFTPH, AMD1, ANKAR, ANKRD30B, ARAP1, ARHGEF9, ARMH3, ATP11B, B4GALT6, BIRC6, CARS2, CCNYL1, CCZ1B, CDC14A, CDK12, CDKAL1, CHD9, CNOT2, COX4I1, CSNK1G3, DAGLB, DDX21, DHX29, DOCK5, DOP1B, ECSIT, EEF1E1, EPB41, EPB41L5, ESCO1, EYA3, EZH2, FBXL5, GFPT1, HAGH, HYCC1, INTS8, KLHL18, LAMTOR1, LARP4, LPGAT1, MDM2, MED1, MLLT10, MSH3, NALCN, NCOA3, NEK7, NRDC, OR51B5, PCNX2, PDE10A, PDE4D, PFKL, PHLPP2, PHYKPL, PRPF39, PTPRJ, RASGRF2, RBMS3, RPL10A, RPL5, SBF1, SCAF8, SCFD1, SFMBT2, SHOC2, SLC39A8, SMN1, SNTB2, SQLE, STK3, STRBP, TCF12, TFG, TIMM9, TLE1, TLE4, TLR5, TMEM116, TMEM33, TNC, TPX2, TRAK1, TTL, UAP1, UBA2, USO1, USP11, USP45, VWCE, YPEL1, ZDHHC3, ZFAND3, ZNF341, ZNF532
Column: 12943_2024_2192_MOESM5_ESM.xlsx-Sheet1-GeneSymbol

Genes (440): ABCF2, ABCF3, ACLY, ACOT7, ACOT9, AGPAT5, AHNAK, AK1, AKAP12, AKT1, ALDH18A1, ALYREF, ANAPC7, ANXA1, AP3D1, AP3M1, AP3S1, ARCN1, ARF5, ARG1, ARGLU1, ARHGAP12, ATM, ATP2A2, ATP2B1, ATP5F1A, ATP5F1B, ATP5F1C, ATP5PB, AVL9, AZGP1, BAG2, BCCIP, BLVRA, BRIX1, BSN, BUB3, C6orf120, CAD, CALML3, CALML5, CAND1, CAPN1, CAPZA1, CARMIL1, CASP14, CBX3, CCDC47, CCT3, CCT4, CCT6A, CCT7, CCT8, CDK5, CDSN, CHORDC1, CIAO1, CMYA5, CNN2, CNN3, COPB1, COPE, COPG1, COTL1, CPAP, CPOX, CRKL, CROCC, CSE1L, CSTA, CSTB, CUL4A, DCAF11, DCD, DCTN1, DCTPP1, DDX18, DDX21, DDX39A, DDX3X, DDX46, DDX47, DDX54, DERL1, DHX15, DHX30, DHX37, DHX9, DIAPH1, DIS3, DNAJA1, DNAJA2, DRG1, DSC1, DSC3, DSG1, DSP, DSTN, DYDC2, DYNC1LI1, DYNLL2, EDC4, EEF1B2, EEF1G, EEF2, EEFSEC, EHD2, EHD4, EIF3A, EIF3B, EIF3D, EIF3G, EIF4A3, EIF4E, EIF4EBP1, ELAVL1, ENO1, EPRS1, ERI1, ERLIN1, EXOSC10, EZR, FABP5, FARSB, FASN, FAT1, FAU, FEN1, FLG, FLG2, FLNA, FSCN1, FUBP3, GALK1, GAPDH, GART, GCLM, GCN1, GFPT1, GMPS, GNA13, GNAS, GPN3, GRN, GRPEL1, GRWD1, GSK3A, GSR, GSTP1, GTPBP4, H1-0, H1-10, H3-7, H4C1, HACD2, HACL2, HADHB, HAT1, HDAC1, HDAC2, HIP1R, HNRNPA0, HNRNPF, HNRNPK, HP1BP3, HRNR, HSDL2, HSP90AA1, HSP90AB1, HSPH1, IGF2BP2, IGF2BP3, ILF3, INTS2, IPO9, ITK, JUP, KARS1, KDM6B, KPLCE, KPNA6, KPRP, LANCL1, LDHA, LGALS1, LGALS7, LMNB1, LMNB2, LRRC42, LUC7L2, LYZ, MAIP1, MAP2K2, MAP2K3, MAP2K4, MAPRE2, MARS1, MAT2A, MBOAT7, MCM2, MCM5, MCM6, MCM7, MCMBP, MCU, MIF, MISP, MKI67, MLEC, MLF2, MRPL16, MRPS30, MRPS9, MRTO4, MTA2, MTREX, MYH14, MYH9, MYL6, MYO1B, MYO1C, NAT10, NEBL, NKRF, NLRC5, NLRP11, NMD3, NOC2L, NOC3L, NOM1, NOP2, NOP53, NPM3, NSDHL, NSF, NSUN2, NUDC, NUP93, NXNL1, PAK2, PCBP1, PCNA, PDCD11, PDCD6IP, PELO, PFDN2, PFKL, PFN1, PGAM5, PGK1, PHLDA1, PIF1, PIK3R2, PKM, PKP1, PNPLA6, POF1B, POLR2B, POLR2H, PPM1G, PRDX1, PRDX2, PRDX5, PRDX6, PRKCD, PRKDC, PRMT3, PRPF31, PRPF6, PRSS3, PSMA3, PSMB5, PSMC1, PSMC2, PSMC4, PSMC5, PSMC6, PSMD2, PSMD3, PSMD6, PURA, PYROXD1, RAB13, RAB1A, RAB1B, RAB21, RAB3B, RAB5C, RAD21, RARS1, RB1, RB1CC1, RBM14, RCC2, RFC5, RHEB, RING1, RNPEP, RPF2, RPL10A, RPL11, RPL12, RPL13, RPL14, RPL24, RPL27, RPL29, RPL30, RPL34, RPL35, RPL35A, RPL36, RPL36AL, RPL37, RPL4, RPL5, RPL6, RPL7, RPLP1, RPLP2, RPS11, RPS12, RPS16, RPS18, RPS20, RPS25, RPS27, RPS28, RPS3, RPS4X, RPS6, RPS8, RRP12, RSL1D1, RUSF1, RUVBL2, S100A11, S100A14, S100A4, S100A6, S100A8, S100A9, SBSN, SCAMP3, SCART1, SEC24B, SEC61B, SERBP1, SERPINB12, SERPINB9, SF3B1, SF3B3, SFN, SFPQ, SFXN1, SFXN3, SLC1A5, SLC25A11, SLC25A3, SLC25A5, SLC2A1, SLC7A5, SMARCA5, SMC2, SMC3, SNRPD2, SNRPD3, SNU13, SNX2, SNX3, SPCS3, SPRTN, SRPRB, SRRM2, SRSF3, SSR4, STK39, SUB1, SUMO2, SUPT16H, SURF6, TBK1, TENT2, TFB1M, THUMPD1, TIMM50, TIPRL, TMSB10, TOP1, TOR1AIP2, TPI1, TRA2A, TRA2B, TRAP1, TRIM25, TRIM28, TRIM4, TRIP13, TRMT10C, TRMT5, TSFM, TTLL11, TUBA1B, TUBA1C, TUBA4A, TUBAL3, TUBB, TUBB2A, TUBB4A, TUBB4B, TUBB6, TUBB8, TUFM, TWF1, TXN, TYMS, TYW3, UBA52, UBE2M, UBE2S, UGDH, UQCRC1, USP10, UTS2, VARS1, VBP1, VDAC1, VSIG10L2, WDR3, XIRP2, XPO5, XRCC5, XRCC6, XRN2, YARS1, YBX1, YTHDF1, YWHAQ, ZHX2, ZKSCAN8
Column: 12943_2024_2192_MOESM7_ESM.xlsx-GST1-GST2-Gene_names

Paper: PMC11658269
